Paper: PMC5330125
Gene lists read by software from the paper's tables and supplementary files (Rummagene). Names were converted to human gene symbols, whatever the organism studied; row order is not kept.

Column: 12885_2017_3139_MOESM1_ESM.xlsx-Sheet1-PID_WNT_CANONICAL_PATHWAY
Genes (20): APC, AXIN1, CAV1, CSNK1G1, CTNNB1, CUL3, DVL1, DVL2, DVL3, FZD5, GSK3A, GSK3B, KLHL12, LRP6, NKD2, PI4K2A, PIP5K1B, PPP2R5A, RANBP3, WNT3A

Column: 12885_2017_3139_MOESM1_ESM.xlsx-Sheet1-WNT_SIGNALING
Genes (89): ACTB, APC, AXIN1, B2M, BCL9, BTRC, CCN4, CCND1, CCND2, CCND3, CSNK1A1, CSNK1D, CSNK1G1, CSNK2A1, CTBP1, CTBP2, CTNNB1, CTNNBIP1, CXXC4, DAAM1, DIXDC1, DKK1, DVL1, DVL2, EP300, FBXW11, FBXW2, FBXW4, FGF4, FOSL1, FOXN1, FRAT1, FRZB, FSHB, FZD1, FZD2, FZD3, FZD4, FZD5, FZD6, FZD7, FZD8, GAPDH, GSK3A, GSK3B, HPRT1, JUN, KREMEN1, LEF1, LRP5, LRP6, MYC, NHERF1, NKD1, NLK, PITX2, PORCN, PPP2CA, PPP2R1A, PYGO1, RHOU, RPL13A, SENP2, SFRP1, SFRP4, SOX17, TBXT, TCF7, TCF7L1, TLE1, TLE2, TLE5, WIF1, WNT1, WNT10A, WNT11, WNT16, WNT2, WNT2B, WNT3, WNT3A, WNT4, WNT5A, WNT5B, WNT6, WNT7A, WNT7B, WNT8A, WNT9A
